Paper: PMC11892598
Source: Rummagene, which extracts columns of genes from supplementary tables. Genes are given as human symbols even where the study used another organism, and not in the table's order.

Column: pnas.2417308122.sd05.xlsx-DEGs_of_RORC_cluster-Differentially_expressed_genes_of_RORC_cluster_RORgt_DC_compared_to_other_clusters_in_each_dataset
Genes (134): AAAS ABRACL ACADM ACY3 ADA ALDOC ANAPC16 ANP32B ARL14EP ATP5MG BCL7C BEND5 BEX3 BLNK BTBD7 CA2 CALM2 CD164 CD3E CD72 CENPM CIRBP CITED4 COL13A1 CTNND1 CTSH CTSW CXXC5 CYB5A DDIT4 DEFA4 DNAJC4 DOK1 EEF1A1 EIF3E ENHO FAM107B FDFT1 FHL1 FYN GGCT GLIPR2 GLUL GPR82 GPRC5C GPX1 GSN GSTP1 GTF2IRD1 H2AC6 H3-3A HERPUD1 HGD HILPDA HINT1 HLX HMGN1 HNRNPA1 HOPX ID2 IGFBP6 IKZF1 IL4I1 IMMP2L JCHAIN LAG3 LAMP1 LAMP3 LBH LDHB LOXL3 LST1 LTB LYRM1 MAN1A1 MAP3K7 MPC2 MYL6 MYOZ1 NET1 NPM1 NRXN2 NT5C3A OCIAD2 PAK1 PAWR PCOLCE PIGR PLP2 PNISR PRDM16 PSTPIP2 PTMS RAPGEF4 RASD1 REC8 RELT RORC RPL15 RPL5 RPLP0 RPS19 RPS20 RPS27A RPS4X RPSA RUNX2 S100B SCPEP1 SEPTIN11 SEPTIN6 SESN1 SFTPD SH3YL1 SNX21 SOX4 SPCS1 SRGAP3 STN1 SYTL1 TAF6L TIFA TMIGD2 TNFRSF13C TRAF4 TRPM4 TSC22D1 TSPAN15 TXNL1 UBE2E2 UQCRB VAMP8 VNN1 ZNF385A

Column: pnas.2417308122.sd05.xlsx-DEGs_of_RORC_cluster-Unnamed_1
Genes (175): AAAS ABHD4 ACY3 AFDN AGFG2 AKAP12 AKT1S1 ALDOC AMOT ARRDC4 ASB13 BACE1 BCL11A BCL7C C1RL CA2 CACNA1A CACNA2D3 CARD11 CASS4 CCDC57 CCDC88A CD101 CD300LG CD72 CDH1 CDIN1 CHAF1A CHP1 CLCN5 CLEC4A CNIH3 COL13A1 CRYBG3 CTBP2 CTNND1 CTSH CYSLTR2 DEFA4 DIAPH3 DLG3 DNAJC5B DOK1 DSC2 DTX2 EGR3 ENG ENHO EPHB3 EPOP FAM171B FFAR4 FHL2 FHL3 FLT3 FNBP1L FRMD4B FRRS1 GAPT GAS2L3 GBP1 GCNT2 GEM GJA1 GPR146 GPR82 GSN GSTM1 GTF2IRD1 HCCS HCK HERPUD1 HGD HLX IDO1 IDO2 IGFBP6 IGFLR1 IKBKB IL4I1 IL6R ITGB2 KBTBD8 KCNH3 KCNMB1 LAMP3 LDLR LINGO4 LMTK1 LOXL3 LST1 LYST MACC1 MAP2K1 MAP3K8 MFSD2A MNMIP1 MPZL1 MTMR12 MYH15 MYO1E NCEH1 NCMAP NET1 NINJ2 NRXN2 NSF NUDT12 NYNRIN OBSL1 OLFM4 PAK1 PCOLCE PDE8A PI4K2A PIGR PIK3R5 PIK3R6 PLBD1 PLCB2 PLD4 PNPO POLB PRDM16 PSTPIP1 PSTPIP2 PTMS PTPRK PTPRM RAPGEF4 RASGRF1 RASGRP3 RASSF2 REC8 RELT RHOBTB1 RNF123 S100B S100Z SFTPD SFXN5 SIGLEC15 SIRAL1 SIRT6 SLC29A1 SLC45A3 SLFN12 SLFN13 SMPD3 SNX21 SPIB SSX2IP ST3GAL6 SULF2 SUSD3 SYT2 TAF6L TBC1D12 TDRKH TIGAR TMTC2 TNFAIP2 TNFRSF13C TRPM4 TSPAN15 TYK2 UBE2E2 UEVLD VNN1 WNT5B WSB2 ZNF184 ZNF385A ZNF682 ZNF804A

Column: pnas.2417308122.sd05.xlsx-DEGs_of_RORC_cluster-Unnamed_2
Genes (130): AAAS ABI3 ACY3 ADA ADGRG5 ADH5 ALDOC ANAPC16 ATP10A BCAS2 BCL7C BSG BZW1 CA2 CAPG CBX1 CD164 CD300LG CD59 CFP CHMP4A CNIH1 CNPY2 COPB2 CPNE1 CTNND1 CTSH CYFIP2 DCTPP1 DDX39A DEGS1 ECH1 ELOF1 ERCC1 ESYT1 FHL3 GALNT10 GCA GEM GGCT GNGT2 GPR82 GSN GSTM3 ID2 IGF1 IL22RA2 IL4I1 IMPA2 ITGAE ITGB7 KCNMB1 LAG3 LAMP1 LBH LILRB1 LPXN LSM2 LTB LYRM4 MCCC1 MIDEAS MRPL42 MSI2 MTHFD1 MTIF3 MYL6B NDUFC2 NDUFS7 NDUFS8 NGFR NIBAN1 NOB1 NT5C3A NUDT4 NUDT5 NXT1 OCIAD1 OFD1 PAPSS1 PHB1 PIK3R6 PLP2 POLR2G PPIE PPP1R14A PRDM16 PSMA2 PSMB2 PSMD7 PSTPIP2 RANBP1 RAPGEF4 RGS19 RHOF RORC RTF2 RUNX3 S100B S100PBP SAMM50 SCPEP1 SERHL2 SH3YL1 SHMT2 SIVA1 SLC1A5 SMAP1 SMCO4 SNAP29 SNRPE SRI SUSD3 SVIP SYS1 TIFA TIGAR TIMM13 TIMMDC1 TMC8 TMEM14B TMEM97 TRAPPC6A TSPAN15 TXNL1 UFC1 VASP XRN2 ZNF296 ZNF385A

Column: pnas.2417308122.sd05.xlsx-DEGs_of_RORC_cluster-Unnamed_3
Genes (518): AAAS AAGAB ABHD10 ABHD17B ABL1 ACSF3 ACTR8 ACY3 ADA ADAM19 ADGRG5 AFG2A AGA AIF1 AKR1A1 ALDOC ANAPC15 ANAPC7 ANKFY1 ANKS3 AP1S3 AP3M1 APOOL APTX ARHGAP31 ARHGAP35 ARL11 ARL17A ARL17B ARMC1 ARMH1 ASPSCR1 ASRGL1 ATAD3A ATAT1 ATIC ATP13A2 ATP6V0A2 ATPAF2 BACH2 BAHCC1 BCAT1 BCKDHB BCL11A BCL7A BCS1L BEND4 BEND5 BLNK BLTP2 BMS1 BRCA2 BRF1 BTBD7 BTLA C12orf75 C20orf96 C2CD2L CACNA1A CACNA2D3 CARD11 CBFA2T3 CBX1 CCDC138 CCDC14 CCDC152 CCDC28B CCDC50 CCDC57 CCDC88A CCNB1IP1 CCR6 CCSER1 CD300A CD40 CDK10 CDK6 CDK8 CENPM CEP131 CEP135 CEP152 CEP43 CEP55 CEP78 CEPT1 CFAP119 CHAF1A CIAPIN1 CIB2 CIITA CKAP2 CKAP5 CLASRP CLCN5 CLEC4A CLEC4C CLIP2 CLN8 CLSTN3 CMTM4 CMTR1 CORO1C COTL1 CPED1 CRYBG3 CSE1L CSF2RB CTDP1 CTPS1 CUX2 CYB561A3 CYFIP2 CYP2U1 DAAM1 DENND5B DGAT1 DHX16 DNMBP DOCK10 DOP1B DOT1L DRG1 DUSP28 EED EEF2K EFHC1 EFTUD2 EIF2B3 EIF4ENIF1 ELOA ELP4 ELP5 ENDOV ENHO ENPP4 ENTPD7 EPOP ERV3-1 ETV3 EXOG EXOSC2 EXOSC5 EZH2 FAM117A FANCG FANCM FASTKD2 FBXO45 FCER1A FEN1 FGD2 FH FLT3 FMNL3 FN3KRP FNBP1L FOXRED1 FZD3 FZR1 GAMT GAPT GEMIN5 GEMIN7 GGCT GHRL GNG7 GOT2 GPR146 GPR180 GPRC5C GPX7 GSTZ1 GTF2I GTF3C1 GUF1 H1-5 H2AC16 H4C8 HACL2 HELLS HENMT1 HIRIP3 HLA-DMA HLA-DMB HLA-DOA HLA-DPA1 HLA-DPB1 HLA-DQA1 HLA-DQA2 HLA-DQB1 HLA-DRA HLA-DRB1 HLTF HMBOX1 HMG20A HMGB3 HMGXB3 HS2ST1 HS3ST3B1 HSCB HVCN1 HYOU1 ICOSLG IDO2 IFNAR2 IFT46 IKBKB IL13RA1 IL17RE IL21R IMMP2L INTS15 IPO11 IRF4 IRF8 ITGB7 IVD JCHAIN KBTBD8 KCNC3 KCNH8 KCNK17 KDM2B KDM4A KIAA1586 KIF3B KLHDC4 KNL1 KTI12 KYNU L3MBTL3 LAGE3 LAMP3 LAMP5 LANCL1 LAS1L LATS1 LDLR LGALS9 LHFPL2 LHPP LILRA1 LILRA4 LILRB1 LILRB4 LMNB1 LRCH3 LRRC61 LYRM9 MACC1 MAGED1 MAN2B1 MARCKSL1 MBTD1 MCCC1 MCM6 MCOLN2 MDN1 MED26 MEF2C MEX3B MICAL1 MIIP MIX23 MNMIP1 MPEG1 MREG MRM3 MRS2 MTHFD1 MTHFD2 MTMR12 MTMR4 MYB MYEF2 MYL11 MYL6B MYO18A MYO1E NAA40 NAV1 NCAPD3 NCKAP1L NCMAP NCOA5 NECTIN1 NEMP1 NET1 NFATC1 NIBAN3 NIPA1 NIPAL2 NKRF NOC3L NOD1 NOP14 NR2C2 NRARP NRF1 NRM NRXN2 NSD2 NUDCD1 NUDT1 NUDT8 NUFIP1 NUP210 NUP37 NUP62 NXT2 OPN3 P2RY1 PAK1 PARG PARVB PASK PCNT PDCD11 PDK2 PEMT PFKL PFKP PHACTR1 PI4KA PIGS PIK3CD PIK3CG PIK3R5 PIK3R6 PIP5K1A PLD4 PM20D2 PNPO POGLUT3 POLB POLD3 POLR1G POU2F2 PPM1J PPP1R14B PPP1R9B PRDM16 PRDM4 PRPF19 PRR14 PRR5L PSTPIP2 PTPMT1 PUS10 PYCR2 R3HDM1 RANGAP1 RASSF2 RBBP9 RBPMS REC8 RELB RELT REPS2 REXO4 RFWD3 RFX5 RGPD5 RGS12 RIOX2 RNASEH2B RNF123 RNF19B RPE RPS6KA4 RUBCN RUNX3 RUVBL1 S100PBP SAC3D1 SAMHD1 SARS2 SASH3 SAXO6 SCN9A SCT SEH1L SEL1L3 SEMA4A SEMA7A SERPINB8 SERPINF2 SESN2 SETDB1 SETDB2 SFMBT2 SFT2D2 SH2B3 SH3BP4 SIGLEC6 SIGMAR1 SIPA1L3 SIRPB1 SLC16A1 SLC18B1 SLC1A4 SLC23A2 SLC25A19 SLC25A20 SLC2A6 SLC31A1 SLC41A1 SLC41A2 SLC5A6 SLC7A1 SLC7A5 SLC9A7 SLFN11 SLFN13 SMG1 SMIM13 SMPD3 SNN SNX20 SOCS4 SPATS2 SPI1 SPIB SREBF2 SSX2IP ST3GAL2 STARD7 STK11IP STK38L STX18 SULF2 SUSD3 SUV39H2 SYNGR1 SYT2 TAF8 TAP2 TARBP1 TASL TCAIM TCEANC2 TCFL5 TCHP TCOF1 TDRKH TERF1 TGIF2 THOP1 TLR10 TM7SF2 TMEM120B TMEM161A TMEM260 TMEM86B TNFRSF21 TNFSF9 TNNI2 TNPO3 TOMM34 TOP2A TP53BP1 TRAF3 TRAF4 TRAK1 TRAPPC12 TRIM24 TRIM44 TRIM5 TRIT1 TRUB1 TSPAN15 TSPAN33 TTC7A TTF2 TUBGCP3 TYK2 UBE2E2 UBR7 UBTF USP39 USP45 UST VANGL1 VARS1 VCAM1 WDPCP WDR73 WNT5B YARS1 YIPF2 YRDC ZBTB18 ZBTB24 ZBTB5 ZBTB6 ZC3H10 ZDHHC17 ZDHHC21 ZKSCAN4 ZNF124 ZNF175 ZNF182 ZNF254 ZNF260 ZNF266 ZNF280C ZNF296 ZNF407 ZNF580 ZNF581 ZNF618 ZNF669 ZNF675 ZNF789 ZNF875 ZNF93 ZW10

Column: pnas.2417308122.sd05.xlsx-DEGs_of_RORC_cluster-Human_RORC_DC_signature
Genes (44): AAAS ACY3 ALDOC BCL7C CA2 CD72 COL13A1 CTNND1 CTSH DEFA4 DOK1 ENHO GPR82 GSN GTF2IRD1 HERPUD1 HGD HLX IGFBP6 IL4I1 LAMP3 LOXL3 LST1 NET1 NRXN2 PAK1 PCOLCE PIGR PRDM16 PSTPIP2 PTMS RAPGEF4 REC8 RELT S100B SFTPD SNX21 TAF6L TNFRSF13C TRPM4 TSPAN15 UBE2E2 VNN1 ZNF385A
